Paper: PMC7913409
Source: Rummagene, which extracts columns of genes from supplementary tables. Genes are given as human symbols even where the study used another organism, and not in the table's order.

Column: 13023_2021_1740_MOESM1_ESM.xlsx-Sheet1-GENE
Caption: have a likely cardiac impact or influence were evaluated by Sanger sequencing (Additional file **1**)  Additional file 1: Supplemental Table 1. Variants pursued by Sanger Sequencing
Genes (123): FMN2, VARS1, ANK2, ANLN, PRKCSH, FEM1A, TNNT2, XIRP1, HSPB1, DYM, NDST2, EDEM1, FYCO1, ABLIM1, WDR49, AFAP1L1, PDK1, NDUFV2, TAF4, NRAP, GDPD4, LAMA1, FERMT1, RAD51, CFL2, EFEMP1, COL6A6, SPTAN1, CHGA, DES, HGSNAT, HADHA, OLR1, RASGRP3, GOLGA4, SLC39A10, HAS1, MYH3, PRKAA1, RAB34, IKBIP, LAMA3, ATXN1, DPP8, ACP6, FBLN2, VCAN, TNNI3, TNXB, MYLK3, NES, AHNAK, ABCA13, OMA1, CDH19, YIPF4, GATA6, PDE8A, AP3B1, SON, MYL12A, SLC38A2, RPS24, NEB, MYH6, DMXL2, BRIP1, RTN4, FHOD3, DYNC1H1, OGN, PFKM, FES, EDF1, ACTA1, HRC, DCTN2, MYH4, LAMA5, ROGDI, SLC22A5, NPTXR, ASPH, FBN3, PCF11, CEACAM1, ALMS1, PDHB, TRIM55, DSG2, ATM, SRR, MYOM2, SOX9, OR9K2, GOLGB1, MLIP, YARS2, DENND1C, ENTPD2, SCN5A, EML4, PPP6C, CLEC4F, TIAM2, NFKBIA, TTN, MROH8, AKAP1, RCSD1, CP, WNT5A, MYBPH, SCN7A, PDHA2, OR51M1, LAMA2, NALCN, FASTKD1, AKAP11, COL4A2, NCAPG, ACYP2
